Paper: PMC4573995
Gene lists read by software from the paper's tables and supplementary files (Rummagene). Names were converted to human gene symbols, whatever the organism studied; row order is not kept.

Column: 13287_2015_169_MOESM3_ESM.docx-0-gene
Genes (34): GDNF, HMOX1, CXCR3, TBP, CXCL10, YWHAZ, TNFAIP6, HPRT1, CCR7, CD274, CXCR5, CCR1, CCR9, ACKR3, CCL2, CCR5, IDO1, CX3CL1, CCR10, CCR6, CCR3, HMBS, CNTF, CXCR2, CXCR4, PTGS2, HGF, CXCR6, CCL5, CXCL2, RPL13, IL6, CCR2, CX3CR1

Column: 13287_2015_169_MOESM4_ESM.docx-0-gene
Genes (19): CXCR4, CD274, CXCR3, CCR1, CXCR5, PTGS2, CCL2, CXCL2, HMOX1, TNFAIP6, CCR9, IL6, CCR2, CX3CL1, CXCL10, CXCR6, CX3CR1, CCL5, ACKR3
